Paper: PMC6796371
Gene lists read by software from the paper's tables and supplementary files (Rummagene). Names were converted to human gene symbols, whatever the organism studied; row order is not kept.

Column: 13287_2019_1405_MOESM1_ESM.docx-0-mRNA
Caption: transfer the tissue blocks to a sterile culture dish with wash of PBS containing **1**  Additional file 1: Table S1. Primer used for real-time quantitative PCR. Table S2. Immunophenotyping of cells derived from various sources by flow cytometry. Figure S1. Growth status of MSCs derived from different regions of the umbilical cord and placenta. Figure S2. COX-2 and PGE2 of MSCs from different tissues. Figure S3. CP-MSCs are the best choice for P-MSCs isolation. (DOCX 1182 kb)
Genes (6): IL10, PTGS2, CD163, MRC1, GAPDH, IL6

Column: 13287_2019_1405_MOESM1_ESM.docx-1-Unnamed_0
Genes (8): CD14, NT5E, CD44, ALCAM, CD19, CD34, THY1, PTPRC
